Source: Rummagene, which extracts columns of genes from supplementary tables. Genes are given as human symbols even where the study used another organism, and not in the table's order.

Genes (8): CD28, CD14, CD4, CD8A, CCR7, CCR5, CD2, FAS
Column: pone.0073969.nxml--Unnamed_0
Caption: **Table 1**  Antibodies used in these studiesCD45ROCD45RACD3CD4CD8CD95CD28CCR5CCR7CD2CD20CD14Mouse IgGRicin A chain

Paper: PMC3762710
